Paper: PMC12839100
Source: Rummagene, which extracts columns of genes from supplementary tables. Genes are given as human symbols even where the study used another organism, and not in the table's order.

Column: biomolecules-16-00103.nxml-Table_3-Subtype
Genes (17): HDAC1, HDAC11, HDAC2, HDAC3, HDAC4, HDAC5, HDAC6, HDAC7, HDAC8, HDAC9, SIRT1, SIRT2, SIRT3, SIRT4, SIRT5, SIRT6, SIRT7
